Paper: PMC10102970
Gene lists read by software from the paper's tables and supplementary files (Rummagene). Names were converted to human gene symbols, whatever the organism studied; row order is not kept.

Column: v1.xml-Table_1-Left_Gene
Genes (9): DRC1, ERBB4, HIC1, KLHL14, LAIR2, SKOR2, TMEM174, TP63, ZNF24

Column: v1.xml-Table_1-Right_Gene
Genes (7): CCDC178, CIMIP2C, DCC, FOXD1, IKZF2, INO80C, SRR

Column: v1.xml-Table_2-Gene
Genes (5): GRIK4, MARCHF1, MST1, SEMA6A, TENM4

Column: v1.xml-Table_2-Left_Gene
Genes (10): APEH, ARHGEF12, CEP55, ETV6, NARS2, NID1, TCF7L2, TMA16, TNFRSF13B, ULBP3

Column: v1.xml-Table_2-Right_Gene
Genes (8): BCL2L14, FFAR4, HABP2, IL15, PPP1R14C, RNF123, TBCEL, ZNF804A

Column: v1.xml-Table_4-Gene
Genes (6): AP3S1, GLI3, LRP1, PLA2R1, PLXNA2, PPP1R1C

Column: v1.xml-Table_4-Left_Gene
Genes (9): ATG12, CD34, INHBA, LY75, NELL1, PABPC3, PIK3C3, R3HDM2, STAT6

Column: v1.xml-Table_4-Right_Gene
Genes (8): AMER2, ANO5, INHBC, ITGB6, METTL4, NXPH4, PDE1A, RIT2
